Paper: PMC3911785
Source: Rummagene, which extracts columns of genes from supplementary tables. Genes are given as human symbols even where the study used another organism, and not in the table's order.

Column: NIHMS508102-supplement-1.docx-0-Target
Caption: embryonic kidney (HEK) 293T cells by western blot of the N-terminal Flag epitope tag (**Supplementary Fig. 1**)
Genes (9): HBG1, IL1R2, IL1B, ASCL1, MYOD1, NANOG, IL1RN, TERT, VEGFA

Column: NIHMS508102-supplement-1.docx-1-Target
Caption: embryonic kidney (HEK) 293T cells by western blot of the N-terminal Flag epitope tag (**Supplementary Fig. 1**)
Genes (9): NANOG, IL1B, GAPDH, IL1RN, MYOD1, VEGFA, IL1R2, TERT, IL32
